Paper: PMC13702208
Gene lists read by software from the paper's tables and supplementary files (Rummagene). Names were converted to human gene symbols, whatever the organism studied; row order is not kept.

Column: v1.xml-Table_A4-Algorithm; v1.xml-Table_A5-Algorithm
Genes (10): ATP5PF, F10, F11, F12, F2, F3, F5, F7, F8, F9
